Paper: PMC9945259
Gene lists read by software from the paper's tables and supplementary files (Rummagene). Names were converted to human gene symbols, whatever the organism studied; row order is not kept.

Column: ct9-14-e00517-s002.xlsx-overexpressed-genes
Caption: SUPPLEMENTARY MATERIAL
Genes (610): ABTB3, ACSL6, ADAT2, AGT, AHCY, AMIGO2, AMMECR1, ANKRD46, ANLN, ANXA3, AP1S3, AP3M2, APCDD1, AQP9, ARHGAP11A, ARID3A, ASB9, ASCL2, ASIC1, ASNS, ASPM, ATAD2, ATP11A, ATP6V1E2, AUNIP, AURKA, AURKB, AXIN2, AZGP1, BACE2, BAMBI, BCAT1, BCL2A1, BIRC5, BMP4, BNIP3, BOP1, BORA, BRCA1, BUB1, BUB1B, BYSL, C5orf34, CA9, CADPS, CALB1, CBFB, CBX3, CBX4, CCDC150, CCDC71L, CCDC85B, CCL20, CCN4, CCNA2, CCNB1, CCND1, CCNE1, CCNE2, CCNF, CCSAP, CCT2, CCT6A, CDC20, CDC25B, CDC25C, CDC6, CDCA2, CDCA3, CDCA4, CDCA5, CDCA7, CDK1, CDKN3, CDT1, CEBPB, CENPA, CENPE, CENPF, CENPI, CENPK, CENPN, CENPW, CEP55, CEP72, CFAP263, CFAP92, CHAC1, CHEK1, CHPF, CHST4, CHTF18, CKAP2, CKAP2L, CKMT2, CKS1B, CKS2, CLCN5, CLDN1, CMSS1, CNIH3, COXFA4L2, CSE1L, CTHRC1, CXCL1, CXCL10, CXCL11, CXCL2, CXCL3, CXCL5, CXCL6, CXCL9, CXCR2, CYP27B1, CYP2W1, CYP4X1, DACH1, DBF4, DCAF13, DCDC2, DCUN1D5, DDIT4, DDX21, DDX47, DEPDC1, DEPDC1B, DHCR7, DIAPH3, DIO2, DKC1, DKK1, DKK2, DLGAP5, DMKN, DNA2, DNAH14, DNAJC2, DNMT3B, DSCC1, DTD1, DTL, DUOXA2, DUSP14, DYNLT2B, E2F1, E2F3, E2F5, E2F6, E2F7, EBPL, ECT2, EDAR, EEF1E1, EGFL6, ELOVL5, EMG1, ENC1, ENPP5, EPDR1, EPHB3, EPSTI1, ERCC6L, EREG, ERP27, EXO1, EXOSC4, EXOSC5, EZH2, F2RL2, FADS1, FAM169A, FAM217B, FAM89A, FANCI, FASN, FBXO41, FBXO5, FCGR3B, FEN1, FERMT1, FFAR2, FGF18, FGFR4, FGGY, FIGNL1, FOLR1, FOSL1, FOXA2, FOXM1, FOXQ1, FPR1, FPR2, FREM2, FRMD5, FSCN1, FSTL3, FUT1, FZD10, FZD3, G0S2, GABRE, GAL, GART, GAS2, GDF15, GDPD5, GGCT, GGH, GINS1, GINS2, GINS3, GINS4, GMPS, GNG4, GNL3, GNPDA1, GPCPD1, GPSM2, GREM1, GRHL1, GRIN2D, GRINA, GRM8, GRP, GRPEL2, GTF2IRD1, GTF3A, GTPBP4, GZMB, H4C3, HAUS6, HECW2, HELLS, HES6, HILPDA, HJURP, HMGA1, HMMR, HOMER1, HOXB8, HOXC6, HPDL, HS6ST2, HSPA4L, HSPE1, IDO1, IFI44L, IFI6, IFITM1, IGF2BP3, IL13RA2, IL1B, IL1RN, IQGAP3, IRAK1BP1, IRAK2, ITGA2, ITGB3BP, ITGB8, JAG2, JPH1, KCNH8, KCNJ15, KCNN4, KIF11, KIF14, KIF15, KIF18A, KIF18B, KIF20A, KIF20B, KIF23, KIF2C, KIF4A, KISS1R, KLHL17, KLHL29, KLK11, KLK7, KPNA2, KRT7, KYNU, L3MBTL1, LAGE3, LAMC2, LAMP3, LAPTM4B, LCN2, LDHB, LEF1, LGR5, LGR6, LIF, LIPG, LOX, LOXL2, LPCAT1, LRATD2, LRP8, LRRC15, LRRC34, LY6E, MACC1, MAD2L1, MATCAP2, MCM10, MCM2, MCM4, MCM7, MELK, MET, METTL1, MFAP2, MFAP3L, MKI67, MMP1, MMP11, MMP12, MMP3, MMP9, MND1, MRGBP, MRPL17, MRPS17, MRPS23, MSLN, MSX1, MTFR1, MTFR2, MTHFD1L, MTHFD2, MTHFD2L, MYC, MYCN, MZT1, NANP, NCAPG, NCAPH, NCOA7, NEBL, NEIL3, NEK2, NELFCD, NFE2L3, NIT2, NKD2, NKRF, NMB, NME1, NMU, NOC3L, NOLC1, NOP56, NOP58, NPM3, NPTX2, NT5DC2, NTMT1, NUDCD1, NUDT1, NUF2, NUP107, NUP35, NUP37, NUSAP1, NXT1, OBI1, ODAM, OLR1, OR51E1, ORC1, ORC6, OSBPL3, OSM, OTUD6B, OVGP1, OXGR1, PABPC1L, PACC1, PAFAH1B3, PAICS, PALD1, PARPBP, PBK, PBX4, PCDH17, PCID2, PCMTD2, PCNA, PCSK9, PDCD2L, PDPN, PDZK1IP1, PERP, PGF, PHACTR3, PHLDA1, PIPOX, PIWIL1, PKHD1L1, PLAAT3, PLAG1, PLAGL2, PLAU, PLCB1, PLCB4, PLEKHB1, PLEKHG4, PLEKHS1, PLK1, PLK4, PMAIP1, PMEPA1, PNMA2, PNO1, PNPT1, POLB, POLQ, POLR1F, POLR1G, POLR3G, PPA1, PPAT, PPBP, PPIL1, PPM1H, PPP2R2C, PRAME, PRC1, PRDX4, PRIM1, PRMT3, PROK2, PROX1, PRR11, PRRX1, PRSS22, PSAT1, PSMB9, PSMD14, PSPH, PSRC1, PTGES, PTGS2, PTPRO, PTRH2, PUS7, PYCR1, RAB15, RACGAP1, RAD51AP1, RAD54B, RAE1, RASGEF1A, RASSF10, RBAK, RCBTB1, RCN1, REG1A, REG3A, RFC4, RGS16, RHBDF2, RLIG1, RLN2, RNASEH2A, RNF43, ROBO1, RPA3, RPF2, RPL22L1, RPP40, RPUSD4, RRM2, RRS1, RUVBL1, S100A9, S100P, SAPCD2, SCD, SCGB2A1, SCML1, SERPINB5, SERPINE2, SHC3, SHCBP1, SHMT2, SKA1, SKA3, SLC12A2, SLC17A9, SLC28A3, SLC35D3, SLC38A5, SLC39A10, SLC39A6, SLC6A6, SLC7A1, SLC7A11, SLC7A5, SLC7A6, SLCO1B3, SLCO4A1, SMIM13, SMOX, SNRPG, SNTB1, SNX10, SORD, SOX2, SOX4, SOX9, SP6, SPATA17, SPC25, SPDL1, SPHK1, SPP1, SPRY4, SQLE, SRM, STAMBPL1, STIL, STK3, STMN3, STRIP2, SULF1, TACSTD2, TAF1A, TCFL5, TDO2, TEAD4, TESC, TEX30, TFAP2A, TGFBI, TGIF2, THBS2, THEM6, THY1, TIMM8A, TIMP1, TLCD1, TMEM154, TMEM158, TMEM178B, TMEM41A, TMEM9, TMEM97, TMPRSS3, TNFAIP6, TNFRSF11B, TNFRSF12A, TNFSF11, TNFSF15, TNFSF9, TOMM34, TOMM5, TOP1MT, TOP2A, TP53RK, TPD52L1, TPX2, TRAF5, TRAP1, TREM1, TRIB3, TRIM59, TRIP13, TRMT112, TRMT6, TRNP1, TROAP, TSPAN5, TTK, TWIST1, TXLNG, UBD, UBE2C, UBE2S, UBE2T, UHRF1, UNC5CL, UTP14A, UTP18, VASH2, VEGFA, VSNL1, WDR12, WDR3, WDR54, WDR90, WNT5A, XPOT, YDJC, YTHDF1, ZBTB33, ZFTA, ZMYND19, ZNF200, ZNF239, ZNF26, ZNF280B, ZNF367, ZNF503, ZNF670, ZNF697, ZNRF3, ZWILCH, ZWINT
